Paper: PMC13739786
Source: Rummagene, which extracts columns of genes from supplementary tables. Genes are given as human symbols even where the study used another organism, and not in the table's order.

Column: Data_Sheet_1.docx-5-No
Genes (8): C2 PSMD1 C6 CD4 C5 SLC25A5 C3 C4A

Column: Data_Sheet_1.docx-6-Item; Data_Sheet_1.docx-11-Item
Genes (6): KRT3 KRT7 KRT5 SLC25A5 KRT4 KRT1
